Source: Rummagene, which extracts columns of genes from supplementary tables. Genes are given as human symbols even where the study used another organism, and not in the table's order.

Genes (5): SPINK1, ANXA2, COL15A1, AKR1B10, SPARCL1
Column: 41698_2025_1142_MOESM2_ESM.xlsx-Supplementary_Table_8-Supplementary_Table_8_ELISA_kits_and_dilutions_used_in_this_study

Genes (96): DEFA1, DENR, MMP8, PEAK1, PIK3C2B, APOE, SPINK1, PRSS3, H2BC8, RBP4, KRT6B, H2BC7, H2BC18, H1-5, KRT14, APOM, PF4, NPAT, TPM3, PIGR, APOC2, MAP7D3, LYZ, H2BC17, LACRT, SPAST, HBB, A2M, RNASE7, SYTL3, LTF, AMBP, SAA2, GLE1, H2BC12, S100A7A, PLEKHA8, IGK, PF4V1, APOA2, H2BC15, HP, FBLN1, GAPDH, HBA1, SLC44A2, ATP5F1A, S100A8, CRP, H2BC11, H2BC6, H2BC10, NHSL3, SHPRH, PPP4R1, TTR, MMP9, PIP, H2BC4, PROX2, KRT16, MAP3K9, POLR1A, CIMAP1D, KRT6C, MPV17, H2BC21, ANG, C4B, SPP2, H2BC14, COL15A1, PGM2L1, NLRP7, CYP21A2, H2BC3, ANXA2, C1QB, KRT5, SNX30, TDRP, LOC102724334, DEFA1B, H2BC13, H2BC9, H2BC26, APOD, HRNR, AKR1B10, SPARCL1, HAL, HPR, HBA2, C10orf90, SAA1, H2BC12L
Column: 41698_2025_1142_MOESM2_ESM.xlsx-Supplementary_Table_9-Unnamed_1

Paper: PMC12623915
